Source: Rummagene, which extracts columns of genes from supplementary tables. Genes are given as human symbols even where the study used another organism, and not in the table's order.

Genes (5): HS3ST1, HS3ST2, HS3ST4, HS3ST5, HS3ST6
Column: fonc-09-00507.nxml--Enzyme
Caption: in human, for which the expression is dependent on cell type and tissue environment (**Table 1**)  Tissue expression of human HS3STsHS3ST1HS3ST2HS3ST3AHS3ST3BHS3ST4HS3ST5HS3ST6

Paper: PMC6582251
